Paper: PMC10536814
Source: Rummagene, which extracts columns of genes from supplementary tables. Genes are given as human symbols even where the study used another organism, and not in the table's order.

Column: 12964_2023_Article_1245.nxml--Gene
Caption: control of optical density (OD) at 260 and 280 nm. cDNA was synthesized from **1**  Mouse primers usedIL1βIL6MCP1NGALKIM1Cx43VCAMHPRT
Genes (5): LCN2, IL6, HPRT1, HAVCR1, CCL2
